Gene lists read by software from the paper's tables and supplementary files (Rummagene). Names were converted to human gene symbols, whatever the organism studied; row order is not kept.

Genes (14): BAX, BCL2, BID, CASP1, CASP3, CASP7, CASP8, CASP9, FAS, GFAP, TNFRSF12A, TNFRSF1A, TNFRSF1B, TP53
Column: mmc1.pdf-2-mRNA

Genes (24): APOL4, BCL2A1, CD163, CHI3L1, CHI3L2, DLX2, EDN1, EPHA4, HAMP, HDC, ISYNA1, LRG1, MFRP, SERPINA3, SIX6, SLAMF8, SLC5A5, SOCS3, SPAAR, SPAG6, TMEM72, TTR, VSIG4, WIF1
Column: mmc1.pdf-3-Gene_name

Genes (25): ABCA4, C14orf180, C1RL, CSF3, DLX5, FOLR1, GRHL3, IFITM2, IFITM3, IL1R2, KIF19, KRT5, MC3R, MPZL2, OSMR, PLA2G2A, POMC, PRLR, REELD1, S100A9, SECTM1, SERPINA5, SFN, SLC11A1, SLCO4A1
Column: mmc1.pdf-4-HILPDA

Genes (21): ACSL5, ANKRD22, C1R, CCN4, JAK3, KCNF1, KIAA0040, LILRA5, MAPK15, MT1A, MTHFD2, OCA2, PRKX, S100A3, S100A8, SKOR2, SLC1A5, SLC39A14, TAC3, TCAF2, TIMP1
Column: mmc1.pdf-5-AL355974_2

Genes (23): ADTRP, AFDN, CCL2, CD177, CRHR2, DLX1, DNAAF1, EMP1, FKBP5, GMNC, GPR84, HPD, IL33R, IL6, KCNMB4, LIF, LILRA6, MT1X, PRSS23, RNASE2, SLC22A8, SULT1B1, TEAD4
Column: mmc1.pdf-6-PI15

Genes (19): ACKR1, ADGB, CSN1S1, DEPP1, FCGR1A, FFAR2, KCNJ15, LOXL2, LRRC18, MYO1G, ODAD1, PIM1, PITX2, PTK7, SAMHD1, SELE, TGM2, TNFRSF1A, WFIKKN2
Column: mmc1.pdf-7-C14orf39

Genes (15): C1S, CPNE9, DLX6, EGF, FZD8, IL4R, ISL1, MT1M, OXTR, RNF144B, STEAP4, SYT6, TCIM, TRPC3, TTLL10
Column: mmc1.pdf-8-AC103563_9

Genes (19): ANGPTL4, BCL3, CASP12, CCIN, CD44, CFAP73, COL9A1, DNAI1, F3, FPR2, ITPKC, KBTBD11, MAP3K6, MELTF, MS4A8, PECAM1, RASEF, SOD2, SPOCD1
Column: mmc1.pdf-9-FPR1

Genes (20): ADAMTS9, APOL6, BMP2, C2CD4A, C7orf57, CARTPT, CISH, FAS, GADD45A, HRK, KCNA5, KLF10, MRGPRE, NRARP, PRND, RNF24, SBNO2, SMTNL1, TRH, TRPV4
Column: mmc1.pdf-10-MAFB

Genes (7): ATP6V0A4, LCN6, NAMPT, NDRG1, PALM2AKAP2, PLIN2, RFTN1
Column: mmc1.pdf-11-FNDC7

Genes (5): CASP1, CASP7, CASP8, MCL1, TP53
Column: mmc1.pdf-13-CASP9

Paper: PMC12818133
